Paper: PMC11404161
Gene lists read by software from the paper's tables and supplementary files (Rummagene). Names were converted to human gene symbols, whatever the organism studied; row order is not kept.

Column: bmjopen-14-8-s002.pdf-22-S14
Genes (11): RPS15, RPS16, RPS17, RPS18, RPS19, RPS20, RPS21, RPS23, RPS24, RPS25, RPS26
